Paper: PMC12219401
Source: Rummagene, which extracts columns of genes from supplementary tables. Genes are given as human symbols even where the study used another organism, and not in the table's order.

Column: 41598_2025_6799_MOESM2_ESM.xlsx-Sheet1-Unnamed_2
Genes (11): VTCN1, IL10RB, LAG3, NECTIN2, PDCD1LG2, IDO1, CD274, CD160, ADORA2A, PDCD1, CD96

Column: 41598_2025_6799_MOESM2_ESM.xlsx-Sheet1-Unnamed_6
Genes (12): TNFRSF14, CD48, CXCL12, NT5E, LTA, TNFSF4, TNFRSF25, TNFRSF13C, TNFSF13, KLRK1, TNFSF9, CD86

Column: 41598_2025_6799_MOESM2_ESM.xlsx-Sheet1-Unnamed_12
Genes (18): VTCN1, TIGIT, PDCD1, NECTIN2, HAVCR2, PDCD1LG2, KDR, CD274, IDO1, CSF1R, ADORA2A, CD160, IL10, TGFB1, LAG3, CD96, LGALS9, TGFBR1

Column: 41598_2025_6799_MOESM2_ESM.xlsx-Sheet1-Unnamed_17
Genes (21): TNFSF4, CXCR4, TNFRSF13C, TNFSF9, CD276, PVR, CD48, IL6R, CD27, TNFSF13, MICB, CD28, TNFRSF4, ENTPD1, NT5E, IL2RA, TNFRSF25, VSIR, KLRK1, CD40, CD86
